Gene lists read by software from the paper's tables and supplementary files (Rummagene). Names were converted to human gene symbols, whatever the organism studied; row order is not kept.

Genes (74): LFNG PRKCA GRIN2C SCNM1 DHX29 C7orf25 SERPINE2 ANKRD40 FGFRL1 RBCK1 CGREF1 SLC7A5 FASN EHHADH FXYD1 BRAT1 MYH7B ITM2C SCARB1 ADGRG1 ATP6V1G2 LTBP3 TPD52 CRY2 SRRM2 GPT2 SEMA4B LAPTM4B TNFRSF1A LAMA5 DDAH2 DDHD2 LPP SOX9 FBXO41 SLC46A3 EHMT1 LIMS2 DYNC1H1 GRIK3 ZFYVE21 RXRA RTN2 BCL2 FLOT1 ARL4A CLTC FOXO3 TSLIG2 DCLK1 PITPNC1 GNA12 PRR14 MINDY1 SLC38A3 DDAH1 CBX2 VARS2 GABRA1 ATP2B2 AIP OPCML NTM C3orf70 INPP4B GPER1 LRWD1 STMN1 MAFG CIB1 TP53I11 MICALL2 ZDHHC21 CDIP1
Column: srep19430-s1.doc-2-Genes
Caption: Supplementary Information

Genes (16): SERPING1 CYP11A1 TAP1 NXN RWDD1 DCBLD1 PARP14 CBLN3 PAX6 LYN SEMA3E MLC1 DHRS3 RNF135 MPO VIM
Column: srep19430-s1.doc-3-Genes
Caption: Supplementary Information

Genes (13): RABGEF1 ZFTA CPLX2 ALLC LRP5 KCNN4 ZFHX3 GLI2 PEG10 KIAA0825 CHD1L NFIC SPHK2
Column: srep19430.nxml--Genes
Caption: and 462 were located in intergenic regions. The top 20 hits are listed in **Table 1**  Top 20 hits identified in 32 male subjects (16 AUD cases vs. 16 controls)ALLCCPLX2SNORD42AKCNN4ZFHX3PEG10CHD1LC11orf95RABGEF1NFICGLI2C5orf36SPHK2LRP5

Paper: PMC4725922
